Paper: PMC7719389
Source: Rummagene, which extracts columns of genes from supplementary tables. Genes are given as human symbols even where the study used another organism, and not in the table's order.

Column: CTS-13-1199-s004.docx-0-CYP_isoform
Caption: new approach should be used, which incorporates the saturation of metabolism. See Supplementary Table **S3**  Table S3  Click here for additional data file
Genes (10): CYP1A2, CYP2A6, CYP2B6, CYP2C19, CYP2C8, CYP2C9, CYP2D6, CYP2E1, CYP3A4, CYP3A5
